Gene lists read by software from the paper's tables and supplementary files (Rummagene). Names were converted to human gene symbols, whatever the organism studied; row order is not kept.

Genes (38): PLOD3, PLP1, HIPK2, CRYAB, ATP1B1, SYT1, GFAP, RNF187, RAB3A, GDI1, PPP3CB, CALM3, CABP1, CPLX2, CCK, FBXO2, FLRT2, ENC1, RTN4, A2M, ADCY2, SNCB, RTN1, LENG8, SPRYD3, SLC22A17, DTNA, G3BP2, DCUN1D1, DKK3, HSPB1, NTRK2, BEX3, MBP, CCDC85B, GPX4, VIM, NSF
Column: 401_2026_2981_MOESM1_ESM.xlsx-E4_vs_E3_LB_L23-Gene

Genes (145): MPC2, GFAP, PHF3, QKI, BAG3, CHGA, GNB5, ARHGAP29, FBXO2, RBM6, SNCG, NAP1L5, NPTN, PLEKHM2, STX1B, DST, ZFAND3, MLLT6, PMP2, ATP6V1B2, G3BP2, FNTA, GRAMD2B, CCDC85B, TAB2, RTN1, SLC7A5, RGS4, PTPN12, MACF1, SYN2, PNMA2, CHGB, SORBS1, PUM2, CABP1, GPRC5B, DCTN3, AQP1, SNAP25, GJA1, MT-ND6, NEFM, PNMA1, CCK, SPRYD3, TMSB4X, MBP, IFI6, HEPACAM, BASP1, PEG3, NAP1L2, TRA2A, PPP3CB, RTN4, GRIA4, EEF1A2, ZHX3, BLTP1, GOLGA7, ZNF644, TUBA4A, ATF2, ZCCHC24, PTTG1IP, YWHAG, PRKAR1A, TAGLN3, PEBP1, SYP, MLLT11, PLPP3, RHOBTB3, NTRK2, RNF187, DCTN1, INTS8, GDI1, GATM, ZMYM2, NDRG4, ZFP36L1, LENG8, PINK1, PCM1, NSF, CLTB, DTNA, APOD, TMEM184B, GOLIM4, ATP6V1A, SLC22A17, RAB3A, ZFR, DNAJB1, CPLX2, PSAP, EIF4EBP2, VIM, RANBP3L, CNN3, CALM3, ITPRID2, SLAIN2, PTK2B, TSPYL1, TP53BP2, SELENOP, BEX3, CLK1, PNISR, RFTN2, GAP43, PLP1, HIPK2, RGS5, ATIC, TXNIP, NTRK3, ETNPPL, SLAIN1, DHCR24, ENO2, ARHGEF12, HSPA1A, GNA13, PDK4, LPAR1, PODXL, NDUFB5, NDUFS6, GPX4, SPOCK2, SNCB, RNPC3, UCHL1, MAP1B, FMNL2, NFAT5, DKK3, ITPKB, ERBIN, TNIK
Column: 401_2026_2981_MOESM1_ESM.xlsx-E4_vs_E3_LB_L4-Gene

Genes (368): PCDH11Y, FBXO30, DDX24, PCYOX1, ESAM, PRPF39, GNB1, SLITRK2, BEX3, RNPC3, VIM, NRSN1, ARHGAP29, NAA38, EVI2A, GPBP1, SKIL, LMO2, VPS13C, SLAIN1, KCTD4, LYPLAL1, HAPSTR1, HBP1, TUT4, KY, EVL, C4orf50, PSAT1, GDI1, APOD, ZNF706, PLEKHH1, NFAT5, G3BP2, CAPZA2, SNX13, GPC1, BCL2L2, FAM171B, NCOA1, ABCB1, COX7B, MRFAP1L1, OPRM1, INTU, EFCAB14, SMCHD1, SORBS2, PLPP3, SORBS1, PAX6, FBXO2, PRELID2, NAT14, ASPNAT, SLCO1A2, FNTA, PNMA8B, BAZ2B, NDUFS2, COX11, MAP4K5, SLC22A17, HRAS, POLD3, PRRC2C, TRIP11, LYST, SLC14A1, CTNNAL1, TOLLIP, PDS5B, ABCG2, PPM1A, MSN, TSPYL4, CLTB, MAN2A1, PDK4, IL10RB, FAM107B, ITSN1, ITPRID2, SEPTIN3, CLSTN3, LDHB, TMEM123, PHF3, OMA1, PCSK5, BHMT, PCSK1N, FXR1, USP25, PLAAT3, PXK, SNCG, ARHGAP21, CHPT1, ZBTB41, STUB1, GRAMD2B, NDFIP1, LGI4, AFF1, SOD2, STX1B, APOE, NCOR1, HSPA1A, SELENOP, RAB29, TMEM67, TNIK, GUK1, CALM3, FRYL, RNF187, DOCK7, CCDC85B, GPX4, CCDC14, HIPK2, TSPYL1, C21orf91, PGAM1, COX8A, MLIP, COX7A2L, NDUFB9, C12orf57, ANXA6, NFIB, CCDC7, UBP1, CXCR4, RIMS3, CLASP1, CDH20, PIP4K2A, PTPN12, KCNT1, UBR2, TOB1, GOLGA7, SGK3, DNAJB1, CLUL1, GABPB2, MINDY2, PTPRN, RFTN2, ENPP2, NDUFS6, QSER1, BCCIP, FUT9, TBC1D15, POC1B, GCC2, POLI, BMERB1, ENTREP1, INTS3, BAG3, SST, DTD1, ITGA6, GINM1, USP28, ATP5IF1, SNX14, CHGA, TLR4, ZNF280D, NAP1L5, RASGRF2, PNMA2, SLC12A4, MYLK, SENP6, JMJD1C, H1-10, NAP1L2, SNCB, RANBP3L, HSPA4L, DSCAML1, CMC4, TAGLN3, SIPA1L1, AGPAT4, HEPACAM, TRIM59, AADAT, ATP6V0C, GNG3, ABR, BBX, ZNF644, ABCA8, RHBDD2, ZNF146, MBOAT2, R3HDM1, TXNIP, LENG8, ZSWIM9, SUMO3, SLAIN2, CLK1, MYBPC1, ZNF708, DCTN1, CP, BAG2, TUBA4A, NPTN, CASP8AP2, DUSP16, KIDINS220, NFE2L2, RAPGEF3, TRAPPC10, MARF1, TXNL4A, NFATC3, MLF2, SPOCK2, AAMP, IFNGR2, ZMAT1, TM4SF18, PRDX1, TRIQK, CAST, CSTB, NDUFAB1, NDUFS7, LSM8, LPAR1, SF1, SELENOF, AUTS2, KRIT1, STK38, ZFYVE16, NSD1, PAPOLA, ZNF638, TTC14, MAP7, CA2, FBXO44, JPT2, FMNL2, RAD21, HIPK3, ATM, PCM1, ZBTB38, EIF4H, SOS2, MTUS1, DIRAS2, GAD1, ART3, TTLL5, RAB3A, RNF169, MLLT11, UBE2V1, YAP1, PON2, STON2, GPR37, ZBTB20, ARHGEF25, MAML2, FER, TF, LAMTOR4, CCDC28A, SYN2, FKBP8, EEF1A2, GAB1, CIRBP, PLP1, STXBP3, GATAD1, DIP2C, ERBIN, KIAA0825, SLC39A12, PIAS2, CPNE3, TAB2, RBM6, COL21A1, MUC20, CDS2, CLPTM1, ZBED11, NRN1, STOX1, AAK1, MARK3, DBNDD2, FYN, CAPN3, TRIM4, CBR1, DENND5A, PAIP2B, NDUFB5, RGS5, NCDN, CD55, PKM, NDUFA12, NDRG4, NR1D2, MDM4, CHDH, ZNF26, MKLN1, ERMN, ZNF148, RHOBTB3, ZFR, RNF130, MOG, IFNAR2, MYO1D, TAF1D, TNS2, ALDOC, NIPBL, C2CD2, CPLX2, ZNF428, PODXL, TMEM59L, DOCK10, PALLD, ADCY2, SOD1, SCN3A, APOL2, PNMA1, ARHGDIG, BEX5, SCAMP5, HUS1, BTBD7, MAST1, EPB41L5, CLASP2, NRSN2, ELOVL7, PINK1, CCDC92, OGT, CALY, TM4SF1, DST
Column: 401_2026_2981_MOESM1_ESM.xlsx-E4_vs_E3_LB_L5-Gene

Genes (48): TXNIP, R3HDM1, RNF130, TF, LIMK1, TMEM144, FLT1, SPRYD3, NDUFC2, PNMA2, PCSK6, GPR37, PODXL, PDE1C, KIF1C, SELENOP, PXK, EVI2A, GOLGA7, IFI6, SLAIN1, ANKS1B, UGT8, HSPA1A, CALM3, SOX10, DBNDD2, APOE, PIP4K2A, DOCK5, SLC31A2, PLEKHH1, CNTN2, TRIM59, TMSB4X, ERMN, FAM107B, MOBP, PICALM, SIRAL2, GAB1, NKX6-2, PSAP, CLDND1, P2RX7, CPLX2, PDK4, HIPK2
Column: 401_2026_2981_MOESM1_ESM.xlsx-E4_vs_E3_LB_L6-Gene

Genes (176): SLC22A17, CCDC85B, RHOQ, R3HDM1, G3BP2, APOD, CPLX2, PRRC2C, SOS1, PRXL2A, ENC1, EID1, STAG2, SAMHD1, DKK3, MOBP, DEPP1, COX8A, NSF, DBNDD2, UCHL1, SLAIN2, RBM6, MLIP, ENO2, TMSB4X, ATP6V1B2, TAB2, CREG2, PCSK1N, TSPYL4, FUBP1, CALM3, PSAP, FGF17, TUT4, GATM, ATP1B1, PDIA2, APBB1IP, HPCAL4, GNAO1, DCN, STX1B, DTNA, TNIK, NUDT3, SNCB, PFN2, RTN4, PEG3, JMJD1C, CBFA2T2, MSN, PMPCB, NPTN, DCTN1, MLLT11, PLEKHG5, NEFM, ATP6V1A, PDK4, NSG2, VIM, NAP1L2, RAB3A, PDS5B, RGS5, GFAP, ABCB1, C1orf115, FMNL2, NDFIP1, OLFM1, BEX3, ATL1, GRAMD2B, PNISR, NRN1, RANBP3L, MBP, TRA2A, PODXL, LRRFIP2, GDA, CCDC7, PLP1, TXNIP, PLEKHA5, HNRNPUL2, RNF187, GOLIM4, NTRK2, APLP1, TOLLIP, PTPRN, DNAJB1, STON2, RTN1, GDI1, TPPP3, PTPN12, NDRG4, NCDN, LENG8, TPRG1L, PLEKHB2, TMEM59L, SUGP2, KIFC2, MLF2, EMC4, TAGLN3, PITPNC1, CABP1, ITPRID2, PYGB, EIF4EBP2, TP53BP2, CCK, LGI4, SOX9, NDUFS6, FBXO2, GPX4, NFAT5, GPBP1, SEPTIN4, SNAP25, TSPYL1, YWHAG, OPTN, ID4, PEBP1, RGS11, PCM1, SPRYD3, TUBA4A, CFAP36, PLEKHM2, BAG3, BAZ2B, NDUFB5, NTRK3, DNAJA2, GJA1, PALLD, GADD45GIP1, SORBS1, RHBDD2, PNMA2, RHOBTB3, BASP1, MRFAP1L1, PRKCB, PTK2B, SLC25A4, SNCG, EEF1A2, OGT, RGS4, USP11, CTXN1, NAT14, PNMA1, ZFYVE16, EVL, HSPA1A, PTTG1IP, CHGB, NDUFS2, TPD52L1, ANKS1B, PPP3CB, FBXO44, ZFR
Column: 401_2026_2981_MOESM1_ESM.xlsx-E4_vs_E3_LBsur_L23-Gene

Genes (234): PCSK6, ENPP2, ZNF638, NFIB, RFTN2, SNCG, TAGLN3, PLP1, NAP1L5, MARK3, NDUFB5, ARHGAP5, SNCB, YWHAG, PTTG1IP, EHD3, BCL6, CREG2, SDC2, FAM114A1, ERMN, PTPRB, ATP6V1B2, FLT1, GAP43, SPOCK2, CHGA, NUDT14, PPP3CB, BASP1, IFI16, COX8A, GNG3, NEFM, CCDC85B, CPLX2, PRPF39, ZNF664, STON2, CALCOCO2, SMAD4, PRDX6, GOLGA7, TUT4, FAM193A, SV2C, RNF187, ITGB4, PAPOLA, GDPD2, RHOBTB3, KIAA1328, ENC1, MLLT11, ASPNAT, PRKAR1A, FBXO2, KAT6B, PNMA8B, SORBS1, FMNL2, MAP4K5, LYVE1, TMEM138, HVCN1, CAPN3, ZFR, GAS7, TUBA4A, SLCO2B1, EVI2A, PLAAT3, SYT1, PEG3, LPAR1, R3HDM1, GPX4, ARHGAP21, CHGB, PPP2R5A, CCK, MSN, NAT14, TPRG1L, ABCG2, AEBP1, PXK, RGS4, SELENOP, ZFP36L1, DNAJB1, KAT2B, ATP2A2, PDK4, GRAMD2B, TSPYL1, TAB2, LENG8, FRYL, KANSL1L, SCN1B, CLSTN3, ITM2A, DCN, EPDR1, PRRC2C, NUFIP2, BBX, NUDCD3, ERBIN, TXNIP, AKAP8L, SLAIN1, RNF130, PGAM1, FNBP4, TGFBR2, CAPZA2, ITSN1, MDH1, ATP5IF1, ZBTB20, CABP1, JMJD1C, STX1B, BMERB1, ATF7IP, IFITM2, PODXL, PSAP, DST, TBC1D12, SLC16A1, NGRN, BAZ2B, CFLAR, NDUFA8, PACSIN1, RBM6, RTN4, ENO2, TNS2, PNISR, SMAP2, UCHL1, AFF1, SLC22A17, MLF2, RANBP3L, ALMS1, P2RX7, AQP1, FRS2, SPRYD3, RGS5, G3BP2, PHF3, NEFL, DKK3, NFE2L2, NDUFS2, RAPGEF3, RAB3A, GDI1, RGS3, RHBDD2, COPZ1, NRN1, PLSCR4, CCDC7, NFAT5, RTN1, NDFIP1, PPP1R14C, ENTREP1, ABCB1, NDUFS4, TLR4, OGT, LIFR, PTPN12, MAN2A1, GNB5, SOS1, NDRG4, PMP22, CLTB, CFAP36, CFH, PLOD3, ITPRID2, SV2A, GAB1, ANXA6, APOD, APOL2, DENND5A, RNPC3, UGT8, MLIP, PSAT1, PFN2, EEF1A2, DNAJA2, YAP1, CALM3, CD9, MLC1, COX11, CP, MDM4, BCL2L2, SH3GLB1, MTUS1, NAP1L2, TCF12, NPC2, PHF21A, PLCG1, PKM, NTRK3, EEF1G, BEX3, ZBTB38, PNMA2, CLK1, SENP6, CERS2, MRFAP1L1, DCTN1, GPNMB, PALLD, ETNPPL, MS4A7
Column: 401_2026_2981_MOESM1_ESM.xlsx-E4_vs_E3_LBsur_L4-Gene

Genes (728): PNPLA7, NDUFS2, STK38, ZNF17, TBC1D12, TAF4B, MAPKBP1, SNRNP48, HPRT1, CD9, FLI1, LENG8, PTMS, EVI2A, HSPA12A, MARF1, LRRC8C, DNAAF11, CLSTN3, GNA13, ZNF540, PFKM, PRR5L, RFXAP, SYT5, ENKUR, ENTREP3, INVS, PDS5B, MKLN1, GNB1, CLIP2, UBP1, ELK4, SLC6A12, FASN, PAX6, POLR2A, PHTF2, EPG5, ZNF146, FKBP8, ERCC6L2, STAM2, BMERB1, FAM228B, SFPQ, CEP126, R3HDM1, FUT9, ZC3H14, DBI, NFE2L2, KIAA1958, GATM, HRAS, CNOT6L, ARL2, RAB3A, AAK1, PIN1, KIF13B, ATF7IP, TBC1D31, CLK1, ATP5IF1, ZMYM1, SNRPB, NBEAL2, TMEM123, CBR1, NCDN, MYO1D, SOD1, SVOP, BACE2, ALMS1, S100A6, AP3M1, PDHB, LBR, REP15, FYN, PIKFYVE, PPM1A, FBXO44, PCM1, TMEM144, CYP2J2, ZNF174, DCAF6, TGFBR2, WDR27, COX7A2, OPALIN, CPLX1, CCNA2, NDUFA13, MOSPD2, TF, LRRFIP2, CPD, IRGQ, RWDD3, EMP1, MED13L, ZNF708, VPS35L, DENND4C, ELOVL5, ZNF514, CCP110, LYPLAL1, CYP51A1, AFF1, ELOVL7, RASGRP3, ZNF217, MPHOSPH9, SCAF1, DNPH1, ANKRD37, USP31, CCDC159, ZXDC, TM4SF18, NAP1L5, UXT, PRKD2, HUS1, ZNF644, CHCHD1, ARHGAP29, TRIP11, RBM6, CTNNBIP1, PRPF39, TPRG1L, CBFA2T2, INO80C, OCLN, GPX4, ARHGAP1, TSC1, ZNF143, INTS8, KLF15, ARHGEF6, APOD, MAP4K5, NPTXR, CADM4, SRGAP1, HEATR5B, CEP162, HNRNPLL, VPS54, SLF1, PHC3, SLC41A2, C2orf76, MAN2A1, NGLY1, SENP6, KAT6A, MDM4, PHF3, SLC19A3, FAM135A, SMAP2, MIS18BP1, FERMT2, ANXA6, ZSWIM9, UBN2, TPR, USP54, ZNF605, SELENOF, SHTN1, TRIM59, KCNAB2, MFAP3L, SNX13, ATPSCKMT, NXPE3, CNOT4, ATP6V1G2, SPATA6, FNTA, RNF187, PTPN12, SMC3, CLCA4, EHD3, SUPT20H, ITSN1, CFH, TMEM160, ZMYM5, WDR70, CLTB, TTC14, VN1R1, PEX5L, CPSF2, PHACTR4, PPP4R3B, SHOC2, PIGP, ZFPM2, ZNF148, LPAR1, METTL22, TAGLN, ARF5, BMPR1A, ZFYVE16, HVCN1, HIGD2A, CAMK2N2, PLCG1, ANKRD13A, DCLRE1C, GPR180, C2CD2, JAG1, ZNF717, CTSA, EPN1, IFI6, DST, BZW2, PHLPP2, C1orf115, KCTD6, RAB5C, EVI2B, MSL1, VIM, MED13, KCNH8, HMGN1, GDPD3, HPCAL4, GUK1, SLC14A1, CCDC85B, ARHGAP21, SYN2, EFHD2, CALM3, UNC80, ZNF322, NAGK, BBLN, PURA, HHIP, ZNF354A, PGAM1, GABRA4, CHI3L1, HEPACAM, ACO2, UBE2V1, NDUFS5, CDC42BPA, STX1B, USP25, INPP5B, FASTKD1, EXOSC8, PTTG1IP, OMA1, TAFA2, KAT2B, FMNL2, EXOC6, RHOBTB1, TMEM167A, TOMM6, LRP2BP, METTL4, ZNF428, SIPA1L1, APOE, CEP295, FOXJ2, RDX, PINK1, STK17B, COX7A2L, RACK1, ZBBX, GADD45GIP1, DIP2A, EXOC6B, CCDC121, NUDCD3, PIEZO2, NHLRC2, PRKD3, KATNIP, ZC3H7A, GAB2, LATS1, KRCC1, TOMM20, ZNF782, FXR1, PPP1R14C, APBB1, RALGDS, RFTN2, ZNF638, PNRC2, GAREM1, CRNKL1, ANLN, ATM, CCDC66, SLAIN2, RAB39A, GPC1, STOX2, TCP10L, SART3, PPP2R5A, SLC12A2, EIF4H, RBM3, PARN, DIAPH2, TNS2, ATPAF1, CCDC92, NDUFA2, TMEM63A, NOL8, MIEN1, NDFIP1, ATF2, TUT4, SLC16A1, EFCAB14, ARFIP1, RTL8C, NOLC1, FBXO25, REEP2, ZNF132, SLC22A17, SP3, POLK, WASHC3, ATG7, STK17A, PXK, CTNNA3, PALLD, RIMKLB, BAG3, PNMA1, CENPC, PIF1, UBR2, PLXDC1, NDUFB9, SUMO2, CEP290, ATF7, PLEKHH1, RFX7, TMEM33, HSPA6, GPR37, SPRYD3, ZFHX3, REEP3, LRRC8B, MAML1, NAPRT, PTPRB, CFAP36, KCNJ2, NCOR1, ZNF334, BTBD7, PROSER1, LRRC37A3, ZNF83, SKP2, SV2C, LRIF1, CEMIP2, CASP8AP2, CACNB1, PCSK1N, TAPBP, MIPOL1, COPZ1, SOS1, CIRBP, SLAIN1, SEPTIN3, ZBED11, LYST, CPLX2, FIS1, BMI1, SNCG, ADAMTS19, ZNF117, PON2, COX11, MYL6, CALY, NFAT5, BBIP1, HYDIN, TAF1D, CD22, LY96, PAIP2B, NDUFAB1, CCK, IGIP, COMMD2, MRFAP1L1, COX14, TASOR, ANXA2, CEP350, TOLLIP, PATJ, RNPC3, SP1, PAPOLA, MLLT11, SLC43A1, BAG1, DENND1A, PDPR, MLIP, FASTKD2, UGGT2, NDUFB6, NEO1, HNRNPUL2, NAT14, ZNF566, USF3, DAAM2, GPBP1, FRMD4B, MTUS1, CCDC14, PLEKHA5, FA2H, VWF, MARK3, MEX3C, CAPZA2, RANBP3L, CTBS, NCOA1, PMP22, LMBR1L, PRELP, PLAAT3, TEFM, PIP4K2A, IDH3B, FBXO2, JAKMIP3, HSPA4L, SLC6A17, ZNF532, ARHGDIG, ZNF510, RBM5, MCM3AP, GDI1, GPR63, STK24, PACRGL, ZC3H8, NUDT14, STON2, ESAM, CAPN3, COPRS, USP28, EIF2D, PRPF3, NRSN1, UCKL1, FRYL, TSGA10, SLCO1A2, OTUD4, FAM185A, RBM45, CDC42BPB, KMT2C, TRA2A, PSMC3, MAGI2, SUGP2, SUMO3, ITPRID2, EMP2, NOPCHAP1, HMGN3, FABP3, CNDP1, DNAI4, ZFR, MORC3, NTRK3, KIAA1549, PLOD3, ZNF577, ATP11B, SORBS2, ZNF415, CKS1B, CPAP, ZMAT1, XRN1, PRRC2C, KANSL1L, TEX9, PREX2, DNAJB1, AKIRIN1, AP4S1, ARB2A, HDGF, FAR1, POC1B, MOV10, RABGEF1, PIAS2, SNCB, C21orf91, TDRD6, LXN, SETX, DMTF1, SH3D19, ABCD4, RBM12B, UMAD1, ARRDC4, NFIB, ZNF251, TXNIP, KAT2A, TMEM131, GDPD1, NFATC3, NDUFC2, NRSN2, CBLL1, LCOR, IL6R, RSU1, GLRB, PPP1R3F, ENPP2, CSTB, TOMM7, QSER1, COX8A, ABCG2, INTS4, BMPR1B, PTPRN, FCGBP, CAMK2B, FER, LAMA5, SOS2, USP40, ZNF70, PTCH1, TTLL11, CLK4, DYNC1I2, MAGED2, NKAPD1, LIMK1, SLC26A2, ST18, SANBR, RPRM, KIDINS220, MLF2, EXOSC6, SMIM19, COX7C, GOLGA7B, AGPAT4, DTD1, STYXL1, CXCL12, PLPPR1, ZSCAN26, TAB2, NDRG4, COLEC12, PCSK6, DNAJA2, NUP88, PSMD7, MOG, NGRN, LRP2, TLR4, DIP2C, KIAA1328, SPINT2, TSPYL1, RNASE4, OPCML, CRYM, CSNK2A2, SYT14, GOLGA7, FAM171B, CLEC2B, ATP6V0C, ITM2A, PRELID2, ANAPC11, RNF130, LZTFL1, ZKSCAN8, TCF12, AURKAIP1, ZNF610, PDS5A, SLC26A6, AKAP9, ZDHHC3, ITPK1, ISG15, TFPT, C12orf57, NPTN, LAMTOR4, H1-10, CTBP2, ABR, ZNF280D, NSD3, RHOQ, FNBP4, PDK4, TM4SF1, PLP1, PIGV, ST8SIA6, TUBA4A, COG7, UGT8, ZNF160, JMJD1C, ZBTB41, DUSP16, WDPCP, BCL2L2, CP, STIMATE, DIRAS2, MBOAT2, EAF2, ASPNAT, H2AC6, SLC46A1, CHGA, BAZ2B, PNMA2, G3BP2, ERCC5, SLC60A2, SOD2, GTF2H4, NDUFS6, BAALC, DSCAM, GRAMD2B, PFN1, STOX1, ROCK1, ZNF281, OTUD6B, ABCA8, CCDC59, RAD23A, SKIL, NIPBL, PODXL, NAA38, KCNT1, STUB1, BEX5, SRSF5, EPHA5, ITGB1BP1, PKM, GAB1, STON1, EXOSC10, AAMP, PSMC5, RAPGEF3, IQCJ, CALCOCO2, SCN1B, C9orf78, P2RX7, ZNF561, ICE2, MSN, DNAH7, SORBS1
Column: 401_2026_2981_MOESM1_ESM.xlsx-E4_vs_E3_LBsur_L5-Gene

Genes (166): GUK1, BBX, GNG3, TOMM20, KLK6, SIRT2, SNAP25, ABCA2, NDUFA1, PLEKHH1, SNCG, TSPYL1, ANKRD40, RNF187, TF, NDRG1, DMTN, UGT8, SHTN1, SIRAL2, TNS2, RNASE1, TRA2A, DNAJB1, ELOVL1, MAP4K5, BEX5, BMERB1, NKX6-2, SNCB, LIN7B, CCP110, CABP1, NXF1, PFN2, KCTD4, TMEM59L, CD22, MPDZ, RNF130, CCDC7, ABCA8, MARK3, KIF2A, TMEM144, CAPN3, PTPRD, GAB1, ARHGAP29, G3BP2, CERCAM, TM4SF1, DST, COX8A, OLFM1, PCSK1N, TMEM63A, CLDND1, LRP2, SPRYD3, SST, PCSK6, FMNL2, PNISR, NCDN, CNTN2, PEG3, GRAMD2B, NDUFA8, TUBA4A, COPZ1, APOD, EVI2A, CHI3L1, TLR4, DKK3, MOBP, MTUS1, TAGLN3, EEF1A2, STX1B, ARHGAP21, CHGB, IFI6, ADIPOR2, ATP6V1A, TMEM184B, SPTLC2, RFTN2, PLEKHB2, DOCK1, NDRG4, HSPA1A, SOX10, MAP4K4, CALCOCO2, ASPNAT, RTN1, TRIM59, CTNNA3, PDK4, ST18, BOK, ENPP2, SELENOP, DOCK10, RFX3, PLCL1, RANBP3L, R3HDM1, CP, PLEKHG3, CCDC85B, HPRT1, SPEN, CALM3, BAG3, IFNAR1, ARHGDIG, ATP5IF1, P2RX7, PEBP1, LAMP2, ERMN, PNMA2, ITCH, ATP6V1B2, PHLPP1, SLC44A1, LRRC8D, CA2, MOG, SLC8A1, NPTN, PYGB, PMP22, GDI1, EDIL3, FRMD4B, SLAIN1, CNDP1, DENND5A, CLK1, ANLN, LACC1, PXK, SV2A, SVOP, NFIA, GNG2, HES6, RGS4, NCS1, CPLX2, ASPA, KCNMB4, HPCA, SLC7A5, PLAAT3, PLPPR1, PRXL2A, TUT4, RAB3A, PEX5L, GPX4, TXNIP
Column: 401_2026_2981_MOESM1_ESM.xlsx-E4_vs_E3_LBsur_L6-Gene

Genes (824): ETNPPL, SFI1, ASNSD1, INTS4, MED13L, ZNF354A, DSCAM, RGS5, CYTH3, DNAJC2, CNTLN, GPR37, COLEC12, DYNC1I2, UPRT, R3HCC1L, CBR1, MARCKS, CLPTM1, NFKBIZ, FASTKD1, ANP32E, SENP7, CCK, MAP3K8, USP28, RFX7, RAB40B, TP53INP1, PLGLB2, ST8SIA6, CHI3L1, PTPRS, PLAAT3, RNPC3, FKBP8, FAM107A, GPR135, CFAP36, OLR1, ZNF148, RHBDD2, HYCC1, RMC1, CINP, P2RY1, STX1B, HPR, NGLY1, PNMA2, RANBP3L, ZNF566, LCA5, PPIL3, TCF12, PAK2, SOS1, ADGRL4, IGFBP5, TRIQK, NFATC3, NOL8, CHPT1, AAK1, PDCD6IP, GNAO1, UBP1, CYP7B1, ABCG2, ZNF778, CYRIB, WASHC3, SHOC2, ARHGEF25, DHRS3, DNAJB1, CXCL14, LPAR4, ZNF514, UMAD1, LIAS, EP400, GLRB, ABCD4, BAALC, PSMG2, EVI5, PCSK1N, DDX31, COG1, UBN2, GPBP1, GNB2, ST3GAL1, ZNF334, MKLN1, SKAP2, TMEM144, HMGN1, KANSL1L, CYP1B1, CBR4, VPS8, TCP10L, MAST1, SMO, BEX3, TEAD4, GADD45GIP1, CCDC160, TUBB, WDR70, SYPL1, LTAP1, ODR4, KCNAB2, FBXL16, POT1, FOXO1, ZBTB7A, MARF1, AGL, PLIN1, BCL2L2, NHLRC2, SLAIN2, MARCHF2, MORC3, ITSN1, INKA2, ME2, EIF2A, ZNF121, ZNF680, PDXP, PLCG1, DIRAS2, PCM1, WDR49, AAMP, VSTM2L, SOX2, GPR180, DOCK10, BMAL2, CHIC2, LPAR1, BLNK, FAM181B, ARHGAP21, TMED10, NUP43, TAGLN3, TBC1D19, ZNF532, S100A6, TENT4B, TMEM167A, ZNF654, SLC39A8, UBE2V1, CNOT6, GNG12, CLPTM1L, PLP1, IDH1, DIAPH2, MTERF3, KIF13B, CP, GABRG1, ZNF565, LTBP1, CFAP418, PPP2R3B, NDUFC2, RNF138, NAT14, KDELR2, WDR75, UBXN2A, UGP2, EIF2AK3, DIP2C, ICE2, C2CD2, RESF1, CLEC2D, HNMT, RAB3A, NTAQ1, C10orf105, IL18, ZNF577, FAM228B, PRKCSH, LRRFIP2, MBOAT2, CEP104, CPLX3, RFTN2, KRIT1, LYVE1, CEP126, CEP112, ZFY, GMNN, GLRX3, RASGEF1B, CEMIP, LRRC8D, CCDC85C, KMT2C, ZNF285, EVL, ITGA1, PET100, SH3GLB1, HYDIN, AURKAIP1, PRKD3, CBX7, TDRP, FAM135A, CD46, LRAT, PDZD4, NUDT14, RBM6, COL5A3, TRA2A, NAPRT, COMMD6, RSL1D1, DHRSX, OMD, ATP13A1, CUBN, TFPT, LSM14A, RNF38, RAPGEF3, TOP1, NEMP1, MYH14, TAF1D, ADIRF, MATK, DMTF1, RNF187, KIAA1328, CTBP2, MCU, R3HDM1, HHIP, CCDC85B, APOE, MAP4K5, MAPKAP1, CNTN3, STX17, SOS2, PDS5B, INTS8, USF3, UBR2, CCDC14, SENP6, ANO6, PLEKHA5, HVCN1, CST3, LSM8, RBM25, ENO1, SNN, EIF2D, PACRGL, PROSER1, NUFIP2, ZNF17, CFAP410, ITPRID2, ARHGEF6, GDPD3, PYGM, C12orf57, BLTP1, ZNF638, SRPX, KIAA1958, GINM1, TMEM35B, DNAJC5, LRIF1, CERS2, NOSTRIN, PMS1, SP1, CCDC92, PTPRD, BAG3, MGAT4A, PXK, CAPZA2, NCOR1, PTPRN, EZR, SLC16A9, SPATA6L, SOD3, FBXO44, GNA13, PSPC1, STARD9, TRIM52, PPP2R1B, SKIL, RABGAP1, RFX4, KDM7A, FSCN1, AFG2A, FBXO30, MCRIP1, SGPL1, CALCOCO2, RABGEF1, RPAP2, BBLN, NCOA1, TAB2, CHRM1, USP53, SPATS2, ZC3H8, ABCC9, ZNF132, SF1, SNX13, NUP155, ZXDC, COG3, GDPD2, GNB1, AGPAT4, FUBP1, SBF1, ITGB1BP1, LENG8, ARHGDIG, BTN3A2, HSPA8, ADGRA2, INVS, SORBS1, RAD23B, ATP5IF1, CCDC93, LY96, KLHL32, PON2, FXR1, ZFR, HSP90AA1, CHMP1A, LIN7B, RWDD4, IFI6, PTPN12, NAA38, HDGF, CPLX2, CASP8AP2, ZNF189, JUND, RIT1, H1-10, TMEM123, PLEKHO1, PTH1R, DUSP16, NGRN, TOMM6, ATP11B, HS6ST1, TSPYL4, PDPR, PGAM1, CHD9, LAMP5, DDX6, SUPT20H, ZNF708, CSTB, FBXO38, TXNL4A, PANK3, GCNA, LY6H, LEF1, EVI2B, PIGP, NSD1, NTRK3, CLIP2, NCDN, FRYL, TMEM74, ATP10D, GIPC1, ERCC6L2, ANP32B, ZFYVE16, ITSN2, MTERF1, SOAT1, TMED5, NDRG4, MIPOL1, HNRNPM, USPL1, SUPT4H1, PCDHGC3, BTBD7, NUP188, TXNIP, RBM3, USH1C, NRSN2, ZNF280D, NQO2, GLP1R, PNRC1, CAPN3, DOP1A, HSPA2, SLC15A4, SNCG, LAMTOR4, SPOPL, MGAT4C, ZNF283, RPRD2, WDSUB1, DPY19L4, CNOT6L, ZNF580, PLCG2, SLF1, MFAP3L, PCSK6, P2RX7, ARFIP1, ST7, EMP1, METTL22, MLIP, ZNF706, UBE2I, ZNF555, KBTBD8, RASL12, ZNF546, DIS3L2, GAB1, CCNB1IP1, TMEM64, N4BP2, MSN, SWT1, HSPH1, CXCL12, TNS2, EEF1A2, SERPINA3, NFIB, ZC3HAV1, TBX18, REP15, TGFB2, MLF2, ZBED11, MBNL1, DOCK7, LRP2, CTC1, CASP9, PIP4K2A, CFH, OLFM1, MPZL1, OCLN, MTERF2, REEP3, PTMS, S100PBP, OMA1, GDI1, SLC46A1, LPAR6, JMJD1C, PPP1R9B, KMT2A, NWD1, RNF130, MCMBP, ZNF25, PACSIN1, DRAM2, NUP205, PAPOLA, CA2, NXT2, INTS3, EMCN, ZNF428, COL21A1, DBI, STK38, SMCHD1, SNX16, TOR1AIP1, ROCK1, SLC25A22, C9orf78, HSPA6, INO80C, TBC1D31, KAT6A, NDUFS6, TCP11L2, PRXL2C, RNF6, ORC3, ATF2, ZRANB2, WDR19, CRB1, ZNF260, ATAD2B, PTCHD1, C1QL2, SPRYD3, CEP170B, GVQW3, PRRC2C, FUT9, DENND5A, RAMP1, SLCO1A2, MPHOSPH9, LZTS3, ZSWIM9, GRAMD2B, HPCAL4, LYST, PCYT2, SAMHD1, HERPUD1, DRAP1, UBE2F, CFAP43, MMGT1, SP4, CCP110, ASPNAT, ZMYM2, PCDHGA6, AFF1, PIAS2, FRA10AC1, STUB1, ZNF322, ESCO1, NUDCD3, MAP2K2, RSU1, POLE, TPRG1L, NFE2L2, CFAP70, MARK3, NUDT3, CSNK2A2, CCNH, BAG2, TGFBR2, MLLT11, JPH4, WWP1, ESAM, RTP5, DIP2A, AP1S3, ZNF146, CCDC148, YTHDF3, MOV10, LAMA2, MARCHF3, HUS1, RALGPS2, JAKMIP3, TET2, MED13, ZNF567, MRFAP1L1, GPR19, EPN1, ZNF644, FBXL4, MOSMO, TSPYL1, QSER1, SPATA7, SNRPA, CEP43, SCAF1, USP31, TAPBP, MAPKBP1, SDC3, TMSB4X, GSTM3, TEX2, CCDC7, UBTD2, FGF2, ITGAM, GPR34, EHD3, CTNNA3, CCDC121, USP17L15, PALLD, CCNG2, POC1B, SFPQ, PIAS1, IL10RB, PIGG, UCKL1, LAPTM5, CLTB, CTXN1, CEBPG, ZNF610, AK9, FNTA, OLIG1, SLMAP, COPZ1, SOD2, ZC3H14, ZNF605, PRELP, ACO2, SMC5, RRAGD, GPX4, PIGV, TRAPPC5, RRM2B, E2F5, SLC16A1, DYM, CSNK1G3, PMVK, TTYH3, NEO1, HERPUD2, ITGA6, SCD, PPP1R3F, NIPBL, SRPK3, DNAJC6, ALPL, BRSK1, ZNF117, ZDHHC6, PCDH8, PPARA, HSPA4L, EFCAB6, AEBP1, KRCC1, FAM171B, ANKRD12, STXBP4, MRC1, SFT2D2, DST, THADA, ATF7, CALM3, ISCA1, PSD, NPC2, INTS6, SUMO3, EVI2A, RHOQ, GOLGA7, FASN, NEK1, PDK4, PHC3, MS4A6A, CMC4, ATPSCKMT, GCLM, EXOC6B, MOBP, ERCC5, ZNF250, LIMK1, TASOR, DIO2, CABP1, NPTXR, MAML2, GTPBP8, PPIL4, POLK, EPS8L2, BAG1, PAIP2B, COX8A, DNPH1, MLKL, MDM2, ZBTB41, LMBR1L, SNCB, NDUFA12, AKAP19, BAZ2B, SLC14A1, SPPL2A, GALNT4, OST4, MDM4, POFUT4, ATP6V0C, VEZF1, GCC2, PHF3, TAF11L6, CLK1, PAX6, APOO, MOSPD2, ANXA1, RBMS1, CPED1, NMD3, SYT17, GADD45A, MAX, SUGP2, TTC21B, BCAN, C1orf122, LYPLAL1, PARP2, C1QC, SLC24A2, TSC1, ARHGAP29, CPM, USP45, PTGES2, CDH20, HPCA, APOD, PDS5A, MAP3K5, TMEM138, FMN1, CADM4, GSDMB, SLC40A1, BMERB1, ADORA3, SLC9A9, RNF149, NR2C1, STK17B, MIER3, ZNF782, DOHH, GTF2H4, S100A10, GSN, PRPF39, RBM26, STON2, NFAT5, RHOBTB3, PNPLA7, IL3RA, GUK1, ACP6, FBXO2, ZNF217, SHC3, TRIM59, AASDH, UCHL1, TTC14, RSRC2, TOLLIP, RHEB, CKB, MFSD8, TERF1, FERMT2, FER, FLI1, SANBR, NDUFB9, ALDH3A2
Column: 401_2026_2981_MOESM1_ESM.xlsx-E4_vs_E3_LB-_L1-Gene

Paper: PMC12835040 (part 1 of 6)
